Paper: PMC9191893
Gene lists read by software from the paper's tables and supplementary files (Rummagene). Names were converted to human gene symbols, whatever the organism studied; row order is not kept.

Column: elife-77357-supp2.docx-3-Gene
Caption: 9 out of 10 cancer types (Figure 2C; p<0.05, BH adjusted Wilcoxon rank-sum test; **Supplementary file 2a**)  (a) Differential distribution of expression changes of proliferation inducing and suppressing long noncoding RNAs (lncRNAs) across TCGA cancer types. (b) Summary of the 14 RNA-seq datasets evaluated. (c) Summary of the 17 ChIP-seq datasets evaluated. (d) Primers used for qRT-PCR
Genes (8): BAX, CCNA2, CCNB1, CDC25C, CDK1, CDKN1A, GADD45A, SFN
